Paper: PMC10551843
Gene lists read by software from the paper's tables and supplementary files (Rummagene). Names were converted to human gene symbols, whatever the organism studied; row order is not kept.

Column: mmc2.xlsx-il6_differential_expression-ID; mmc2.xlsx-il6_differential_expression-Symbol
Caption: altered the expression of 36 of 84 EN-RAGE program genes (Benjamini-Hochberg FDR<0.05, Figure 5A; **Table S3**)  Table S3. Differential expression analysis of IL-6 treated monocytes, related to Figure 5Summary statistics (log2 fold change, p-value and FDR) are shown for genes identified in the EN-RAGE signature, myeloid function genes, and T cell modulatory genes
Genes (90): LILRA2 CKAP4 SMARCD3 STX3 MBOAT7 NFKBIA CYP1B1 VCAN KCNJ15 GPR84 TLR2 TRIB1 BCL6 SERPINB2 IL10 CXCL1 CLEC4D RAB3D S100A8 PGS1 HPSE IDO1 CLEC4E IER2 F5 CD274 PLPPR2 PTPRN2 ASGR2 S100A12 CXCL8 MAFF CLU TGFB1 DUSP6 FPR1 PROK2 PTGER2 CREB5 FPR2 G0S2 EIF4E3 CYBB CD93 NFIL3 LIMK2 CCR5 SLC2A3 CCR1 SRGN IL1B FCAR PXN IL1R1 PTGS2 RNASE2 HLX IL1RN MXD1 HLA-DRA BATF MMP25 MGAM GPR27 STEAP4 DYSF CHSY1 GLT1D1 CRISPLD2 FCN1 CDA HLA-DRB1 S100A9 LILRA5 CCR2 NAMPT S1PR3 SLC22A4 IER3 TUBA4A RNF24 SAMSN1 ARG1 MCTP2 SLC25A37 STAB1 FOSB STAT3 CD14 PSTPIP1
